Paper: PMC3738981
Source: Rummagene, which extracts columns of genes from supplementary tables. Genes are given as human symbols even where the study used another organism, and not in the table's order.

Column: nutrients-05-02457-s001.docx-0-Folate_Cycle
Caption: directions are shown in Figure 1. Full names of all acronyms are in the **Supplementary Materials**  Supplementary Material (DOCX, 4552 KB)  Click here for additional data file
Genes (12): ELANE, DHFR, MTR, MTHFR, GNMT, AHCY, BHMT, CBS, DNMT1, MT1E, AKTIP, SLCO2A1
